Paper: PMC9002120
Gene lists read by software from the paper's tables and supplementary files (Rummagene). Names were converted to human gene symbols, whatever the organism studied; row order is not kept.

Column: DataSheet1.docx-1-Unnamed_4
Caption: Click here for additional data file
Genes (7): BCL11A DNMT1 DNMT3A DNMT3B HDAC1 KDM1A SMARCA5

Column: DataSheet1.docx-2-Inhibitors
Caption: Click here for additional data file
Genes (5): BCL11A DNMT1 HDAC1 HDAC2 KDM1A
